Paper: PMC10188588
Source: Rummagene, which extracts columns of genes from supplementary tables. Genes are given as human symbols even where the study used another organism, and not in the table's order.

Column: 41467_2023_37714_MOESM7_ESM.xlsx-Fig_2-Unnamed_5
Genes (405): TADA2A MRPL40 RELB PUSL1 UNKL TFDP3 MBTPS1 GLG1 TM4SF4 HDAC11 G6PC1 NOA1 IRAK1 MMACHC NCR1 LRBA MAPDA MAD2L1BP HIF3A STT3B ZBTB17 SPPL3 TNXB ABI2 STON1 XPO1 BLK C22orf15 BPTF C3AR1 CLMN LPL NUP62CL RYR2 DNMT3A PAFAH2 CHST7 KCNF1 TGFA CXCL6 PIANP FZD4 HSPB1 GPR68 FOXL1 PSENEN CCDC14 ETFDH FAM120B CALML3 EHMT1 ZCCHC9 TTF1 MMGT1 LPCAT2 TENT5D FOXP1 OR51F2 ZBED6 SGSH PDP1 PRAMEF20 H2AC14 KLHL23 TMEM35A ATXN7 SYNCRIP B3GALNT1 SPN DNAH14 SLC27A4 CEP20 CCDC85A SLC30A3 PARP4 CAPN3 PRRC1 CRYBA4 CYBB DCPS KLK15 NRGN PLAC8L1 VWF SPIN1 ARHGAP42 GUCY1B1 MAGEB2 UCP3 S100P APOA4 C1orf162 RALGAPB CCL27 COMMD3 NEK8 KRT17 KAT8 INTS10 NEURL4 KRTAP15-1 WDR18 MYO5A DNAJB11 RAB27B CELA2A TFR2 ATP1A2 SUOX FAM151B BAX PRAMEF9 RGS18 ZPBP CLNS1A DDAH2 RAD23A UPF1 BCL2 WASHC3 CIMAP1B WARS1 JMJD7-PLA2G4B STT3A COMMD10 CERS2 PSMB9 LCP2 TMEM160 KLK10 FGFR1 TMEM255B MAFB PIGO MSL2 DRC5 RPS6KA2 NDUFA2 EPB41L2 TTR TMEM132D GDF11 PRMT2 RPS6KA5 ZNF518B ST8SIA2 F2 VDAC1 S100A14 ANKRD52 NPTXR CIAO2A SSH1 CXCL12 CHRNA3 LAD1 NFASC MIER3 PDCD5 INSM1 MPST CDH15 MRPS18B OR5AP2 CRTC1 MGAM ZNRF3 ALG10 MRM1 NELFCD IFITM2 NKX2-3 TAP2 FAM32A AK4 ZNF507 TIGD5 BRPF3 TP53BP1 ERC1 TRMT1 STARD5 ASPG NNAT S1PR3 RPS6KB2 UGT1A10 VENTX BUB1 SLC16A2 DEGS2 TERF1 GLTP MTBP NPB BORCS8 LACTB DENND10 NRIP1 DLG5 DYSF ERG28 PDE8B GALK2 RPN2 CCL18 CTDNEP1 METTL9 DTWD1 RBM3 INPP5D PINX1 CHMP1B NR1H4 GCM2 SLC46A3 CD300A RIC8B VPS4A PITX1 NT5DC3 COMMD1 SMARCA5 MGAT1 COX4I1 PER3 YPEL4 AHCYL2 CS UBE4A TAF4 CELSR2 GUCY2C RBM27 TMEM63A AKR1C3 XCR1 CDK16 MAFK KRABD4 NHERF2 TUBB4B XPNPEP3 KANK3 SLC26A1 PRKCQ CCL17 CAV3 DNAH17 CACUL1 ITM2A RPGR RAB1A INTS11 GNS MAGI3 WASHC2C BPGM CLINT1 ONECUT3 DKKL1 SNRPA1 FGFR3 KRTAP5-10 PDHX PKMYT1 KLF7 EPC2 SPATA18 NIPAL1 TP53 FAM114A1 COMMD5 DDN FBXL4 TKTL2 INTS2 GOLGA8O TCF12 PPP1R9B BTLA TMLHE RPRD1B BSN WDR6 U2AF2 IZUMO1 UPP1 ORAI1 DEF6 HP NHSL2 TADA2B DCBLD2 RNF138 SRRT EFHC1 RMC1 ITGB3BP PIGV PMAIP1 HOMER1 OPRM1 EIF2AK4 RBM15 ST6GALNAC4 CLEC1A CDH22 HOPX CAPN12 HRNR PRPS1 PKM NDUFS6 CCZ1 PPP3CA FOXI3 C17orf58 MTMR6 KIRREL2 C10orf90 COL23A1 TMEM208 FABP1 FBXW10B UCN RPS24 CCDC146 CACNB4 ITGB3 PRRT1 SYNPO2 MPV17L2 MTRF1L DUSP2 MIOS NF2 DDX60L KIAA1958 ANKRD28 DAAM1 NPY1R LIN7B ORAI3 TFAP2B HSPB2 CASP6 PGAM5 WNT5B ABCD4 SLC9A9 KASH5 LAMTOR2 ICOS FURIN SMDT1 CELF2 CD80 UBN1 ECD RHOF MAPK10 ELAVL1 MAPK1 LRP1 MCM3AP TRIM10 GGA2 SLC10A4 TOMM70 COMMD3-BMI1 ACVR2A WASHC4 SLC25A13 RCN2 CASP2 MUC13 MARF1 MED28 SAC3D1 SLC30A6 SARS2 FSHB FIG4 VPS37B VHL TOM1L2 EVL WDR91 DRC2 H2AB3 COMMD7 UCN2 CHD3 RAB3B WDR81 CTRB1 MINAR2 MAGEL2 ERP44 NFE2L3 MOXD1 VAC14 RBFOX2 POU4F1
